Gene lists read by software from the paper's tables and supplementary files (Rummagene). Names were converted to human gene symbols, whatever the organism studied; row order is not kept.

Genes (5): GCG ACE2 PDX1 SLC2A2 CD81
Column: 125_2022_5849_MOESM2_ESM.xlsx-Sheet1-Unnamed_1
Caption: and analysed as described in the ESM Methods. Antibodies are shown in ESM Table **1**  (XLSX 11 kb)

Paper: PMC9765371
